Paper: PMC12578731
Gene lists read by software from the paper's tables and supplementary files (Rummagene). Names were converted to human gene symbols, whatever the organism studied; row order is not kept.

Column: 335_2025_Article_10150.nxml-Table_2-Nearest_gene
Genes (10): CADM1, CDH10, CELSR3, CNTLN, DHFR2, ERLEC1, FOXP1, MGMT, NCKIPSD, PTBP2
